Paper: PMC11363074
Gene lists read by software from the paper's tables and supplementary files (Rummagene). Names were converted to human gene symbols, whatever the organism studied; row order is not kept.

Column: fpls-15-1428364.nxml-Table_2-Unnamed_0
Genes (12): BBS9, C12orf57, C2, C3, C4A, C5, C6, C7, C9, PLAC8, SUPT20H, TBL1XR1
